Paper: PMC8368024 (part 4 of 6)
Source: Rummagene, which extracts columns of genes from supplementary tables. Genes are given as human symbols even where the study used another organism, and not in the table's order.

Column: 41598_2021_96095_MOESM4_ESM.xlsx-1-4_vs_5-6-Gene
Caption: were divided into clusters according to the previous PCA results. Additionally, a Supplementary spreadsheet **3**  Supplementary Information 4
Genes (1989): STMP1, HLA-E, CDKN2D, SRPRB, LRRC61, DPP4, MIMS2, SLAMF7, MFN2, MTHFD2L, RPL12, BTN3A1, KLF13, DHX8, TLN1, ZNF600, MRPL43, CRAT, PARG, ACSF3, CMIP, CCNI, ELP6, DOCK10, SPART, ZC3H13, CDC37, XYLT1, SLC6A8, RSBN1, HRH2, ACTR5, IARS1, LRRCC1, CMTM2, FGFR1OP2, PRKAB1, CREBBP, PIAS4, CAMLG, MCMBP, JADE2, HBB, TXNL1, ELOVL6, CDK9, GPBP1L1, NOL4L, RPS17, DCAF8, KLHL12, RPL7A, ITGAM, ANK1, OST4, RPS27L, SLC10A7, WDR26, FAM204A, GPR146, ZFP62, FAM117B, SENP1, SPEN, GPRIN3, EIF4G3, PF4, BCL9L, TRANK1, SMIM20, ADD2, GET3, ARL6IP4, SUMF1, FAM91A1, PCBP1, TMEM131, TRUB1, BIRC6, NUP188, B4GALT2, MX1, IGBP1, ANP32A, SLPI, MRPL14, MARCHF2, EI24, IKZF2, MID1IP1, TBC1D31, C1S, TPR, PEX2, MORF4L1, RAB29, SLC24A4, OS9, CAMK1D, STXBP3, LIG3, UBE2D2, NFIA, CASP8, ELOF1, ARMC10, RESF1, FZR1, CCDC25, PJA1, SMIM5, MAFK, UBFD1, WDR48, COX7A2, SNCA, MMP9, CEP20, HLA-F, UPF1, PLEKHM1, RBL2, MZT2A, KLF1, SLC9D1, GNS, UFSP2, OAZ2, CARHSP1, ATP5F1C, LYL1, SERINC3, INPP4A, NDUFB5, SLC25A35, ZSWIM6, MAP3K3, TBXA2R, WSB2, YIPF1, E2F2, TFDP1, GTPBP2, ADIPOR1, PATL2, SPIDR, ATG4A, CHD8, FUNDC2, SNRPN, SSH2, TRMT112, NCBP3, KATNBL1, ADGRG1, ACACB, MRPL52, SLC25A37, GUK1, MNT, TCF20, NR1H2, NAA30, RPS8, CDIP1, GRK4, RPL5, RPS18, COPS4, IFIT1B, NEK1, H2AC20, ASGR1, CCR1, RBM4, ENDOD1, DCAF10, BIRC2, SLFN12L, GKAP1, PWWP2B, LPXN, EMC1, RASGRP1, ZNF516, ARSG, SLC35E3, FNIP2, RNF138, ACOX3, NPL, FAU, CDK13, CCNT1, CNBP, RNF14, LDB1, AP1AR, PNN, B3GALT4, TAF15, BICRAL, MYH9, YY1AP1, STOML2, RIPOR3, H2BC18, TCEAL4, LFNG, ATP5PF, VPS53, ZNF689, RMND5A, RRAGA, PPM1B, SEC16A, TIMM13, CARD16, ARMH3, SHC1, CMTM7, PEAR1, QPRT, GADD45A, TMEM126A, PLEKHA3, FDFT1, AGO3, UQCRB, ZNF26, LYST, SH3KBP1, ATG4D, CPNE5, ANKRD44, DNAAF2, EIF4EBP2, PRDM1, PRDX6, SKP1, PRDX2, GNAI2, JRK, LENG1, RPL13, LIMS2, LSM1, PIK3CA, MAPKAPK5, MOSPD1, SOD1, EPB41, TRERF1, GNB5, TMEM62, SLC35D1, AFF4, SAT1, SMC1A, ITGAL, FLII, PARP14, MPC2, WASHC2A, PPP6R3, PCBP2, UBE2Z, POGZ, AXIN1, KLHL18, TMEM9B, DCUN1D4, COXFA4L3, SLC29A3, CA5B, ATG3, CORO1A, HDDC3, TMEM39B, MED13, FAXDC2, NFYB, TULP3, TIMM23, MBOAT2, IGF2BP2, BTN2A2, FECH, RFLNB, DUSP18, LAPTM4A, KIF20B, KLRD1, TFE3, ZBTB48, PLAC8, TRAK2, ING1, SPHK2, SH3BP5, SEMA4A, CEPT1, COX11, TRAPPC2L, L3MBTL3, TOMM7, RPL32, OMA1, MOB1B, MTURN, MRPS21, MANBA, COPE, PPARGC1B, AKAP17A, TSPYL4, FLVCR1, GTF3A, ANAPC16, GADD45B, PRDM2, TSPYL1, SLC6A9, PRORP, FAM228B, TET3, ATP5F1E, CNOT9, AKAP19, MEA1, HRAS, CMBL, INAFM2, TNS1, TMEM167A, NACA, CD2, DEXI, PACS1, THAP11, ATP13A1, CASP10, RNF10, UBXN11, GIT2, USB1, DDHD1, DCTN4, METTL25, ACADS, PPWD1, PRKCB, MAPK1IP1L, ZNF593, TMEM256, FCMR, MCM6, KIF5B, OAS2, IGSF8, PREPL, ITGA2B, TTYH3, AVL9, FRA10AC1, EPS8L2, ARID1A, ENPP5, HMGCS1, ZDHHC13, DHCR24, GHITM, UBE2F, POLE4, ACIN1, ZFP91, ZNF44, VPS37B, ZNF318, NXN, SIPA1L1, EIF4A2, RPL37, COQ7, ABHD2, TMEM86B, REL, RPL13A, ANXA5, OSBPL8, TUBB1, ANAPC11, CRYBG1, PPP1R10, IQGAP2, SLF1, ERMAP, SARAF, DNASE1, FERMT3, CYBRD1, VTI1B, COX17, MST1, EVI2A, PKIG, ATOSB, CD37, BAG1, SPAST, ZFAND5, VCL, MRPS12, HIKESHI, NFE2, ITGB1, MBNL3, ZMAT2, ATP5MC2, CCNC, ANKRD9, CCNDBP1, PEAK3, NDUFA2, ATG101, CBX4, C16orf54, MED25, EHMT2, GUCD1, SON, FLACC1, JAKMIP1, CCDC66, NT5M, GCLC, SNX27, CASP1, CASC3, DORIP1, RPS11, HDGFL3, GPX4, RNF187, KIF13B, NRGN, TMEM107, BTN3A3, NDUFS4, NCAM1, GMEB1, RAN, OTUB1, TRIP12, COQ8A, MYCBP2, USP37, RPS19BP1, SLC4A1, MRPL10, ZNF200, APH1B, CAB39L, HTRA1, TMBIM6, FKBP1A, DROSHA, GRAMD4, FBXO7, USP48, SNF8, SLC25A39, MLEC, ZNF148, CCDC90B, BMS1, SMAD2, PRPSAP1, DNAJC2, MRPL55, WNK1, DBT, MAN1A1, DENND11, CTNNAL1, INPP1, TAF2, C5orf22, GBGT1, MGST2, AGBL5, FGD3, PTPMT1, C18orf21, NKTR, ABR, DUS1L, IRAG2, KLHL25, TSPAN14, EBLN2, RAB3D, RPL26, SUB1, BUD13, TACC1, TMEM11, C2CD5, CZIB, PRR14, CDKN1B, MAT2B, ARL4A, SF3B2, DGKD, TECPR2, SH3GLB2, TMEM127, GEMIN8, FOXO3, SEPTIN1, DDX60, TIAL1, EPG5, PSMA2, RPS15, RPS6KA3, TZMP1, SELENOW, MTF2, ANKRA2, APEX2, PPP1R18, ZNF747, DPF2, C11orf71, ACP1, CCDC15, BCL11B, SLAMF6, TSPAN31, RPL22L1, ZSWIM9, GSPT1, CD8A, GAB1, DHTKD1, FCAR, ASH2L, RCOR3, OSGIN2, SNX2, COX7C, PLCXD1, TRIM38, XPO7, ODC1, HELB, CMTR1, ARPC1B, STK4, UNC13D, DNAL1, BICDL1, ORC4, CTR9, NAPA, ALKBH5, POM121C, BROX, WDFY2, RPS6KB2, SYNE1, RILP, PTS, NFKB1, GBA2, MYL4, VRK1, FIS1, MAN1A2, DPCD, RAB3IL1, COA8, GLG1, GPATCH1, NATD1, ZBTB40, KLF7, TMEM43, MPZL2, MRPS16, NET1, RPL27, POGK, UQCRQ, CCT4, ZNF136, ETFA, RAPGEF1, KIF3C, TRIM21, PLAGL1, EVI5, RUNX3, RPRD1B, UQCC1, CCDC82, WDR13, HIPK2, METTL9, OAT, FBXO44, LIX1L, PSEN2, PHF3, LYRM1, COXFA4, COPS3, STK38, WBP2, TMCC2, TES, KLF12, HEBP1, KLF10, OSBP, CSDE1, SNAP29, MPP1, PCIF1, NENF, TTC1, NCR1, MFSD2B, TMED4, AP4B1, GDE1, MRPL54, DNAJC3, POLL, C12orf57, TAX1BP3, UBE3B, NDUFB1, PPP4C, ATF6, UBE2E2, LILRB3, GNAZ, RFWD3, LAMTOR4, ATAD2B, MRPS30, HBD, CTDP1, SELENBP1, ANP32B, ATXN1, EIF2AK2, GDI2, BSG, CXCR1, UXT, ZNF346, MYD88, ALDH5A1, PLK1, DAP, LNPEP, PEDS1, TPP1, TRMT5, IBA57, PCNX3, CHMP5, RPS6, SYK, LAX1, ITPR2, C1D, TMEM42, MKKS, GSE1, CKS1B, CCDC32, DCAF6, NME4, SRSF4, PARP1, MED1, SEL1L3, EMC3, ACSL5, JTB, NPM1, RPL35, ARFGEF1, MLC1, PSKH1, TNIP1, SAFB2, TRIM27, CCL3L1, HOXA10, RCOR1, ANXA11, SLC16A1, CYFIP2, CD22, SEPTIN9, TMEM14C, PI4K2B, DCAF11, FBXL12, MARCHF1, C2orf69, FZD3, LRFN1, SOCS5, TERF2IP, RASGRP3, HECTD3, STRN3, TSPAN17, PSMD9, B4GALT3, CREG1, RSBN1L, CXCL1, KLHDC2, GGNBP2, BCAM, DMTN, MAP1LC3B, FAM78A, H2AZ1, ANAPC7, COG1, CIAO2A, CAST, SMARCA2, LAMTOR1, DHX57, EIF3A, PHF20, C1QBP, FCRL3, PCED1B, TRAPPC14, RAB6B, ZNF587, PDIA3, OSBPL3, ARL16, SPATA13, HNRNPH2, EIF3B, HBG2, SCOC, TPRKB, SLC30A7, PLVAP, SLC14A1, TBCEL, DENND1B, TBL1XR1, TCHP, SAP18, DCTD, RBM8A, PIK3CG, NAPG, CTSC, ATF1, TAF7, NAA38, SUGT1, IKZF1, BAIAP3, PERP, CD3G, FAM20B, MOSMO, SP140L, PDE3B, PRKDC, CDC42EP4, GLRX5, APBB1IP, RPS27, ACKR1, DYNLL2, SLC4A4, COA3, ANKRD36, APAF1, RWDD1, TP53I3, TSLIG1, ZNF419, SF3A2, ANKIB1, LDLRAP1, EIF3M, SEC31A, VDAC3, ILK, ATR, HMGN5, IGF2R, MCCC1, TBC1D22B, MRPS15, RCL1, TTC33, BLVRB, ZC3H7B, ARK2C, SLC16A7, CDC34, CDC16, MCTS1, FGD2, PTPRC, CHIC2, POLR3C, RGS16, RASA3, RDH11, BLZF1, CCDC92, UTRN, GIMAP6, RPS3A, CISD2, SELENOK, CCNG1, PXMP2, RBM6, UFD1, MCUR1, PHYKPL, MPIG6B, TRAF1, EXT2, JAK1, ERAP1, TCP11L2, PTPN6, AHSP, ADD3, SPTY2D1, LIN7B, SEC61B, SLC25A46, SYF2, CWC15, PDK2, ULK1, COX6A1, CLEC4D, IER5L, DNMT1, TAX1BP1, UBQLN1, PCMTD1, MAML2, C12orf43, CD7, RPL39, C3orf62, SLC1A5, SEPTIN6, TRMT1L, MS4A7, INPP5K, FAM120AOS, ABCC3, MARCKSL1, PDE4B, MICAL2, ANKRD52, NFATC2IP, BMP1, PCMTD2, SMARCD1, MAP2K3, STK35, SNRPD2, CCDC191, DISC1, SUCO, BNIP3L, TMEM63A, RPL30, TMEM63B, PSME4, MACF1, PWWP2A, VPS13C, TNFSF14, SMIM13, RPL3, CD180, TBC1D20, C3AR1, PFDN5, XAF1, TRAPPC12, UFC1, EPHB4, ATP5MC3, RUFY1, TBC1D25, MAF1, RPL39L, FADS2, TOX2, RAB6A, SP4, ETF1, JARID2, IKBKB, TMSB10, YIPF2, THOC7, ENDOG, SRSF2, FARSB, ZXDC, ADARB1, TMOD1, TGM2, PHACTR4, GATAD1, SPN, TPT1, EMC6, BLCAP, LRRC42, PKNOX1, SNX4, MOGS, RPS12, CORO2A, PSMB1, PRF1, FBXL4, IL32, PFDN4, CYB561A3, YBX1, AURKAIP1, ID1, SPG11, SRSF8, ASXL2, TNRC6B, TSC22D4, SPTB, TNFAIP3, NAP1L4, KAT2B, CNTLN, MED28, SPRYD4, PARL, RAB5IF, SEC24D, ACYP1, YOD1, PARK7, LAS1L, TGIF1, SRP72, H2AJ, CDYL, CCNJL, THOC1, NDUFB2, LRP10, FNBP4, COA5, SLC39A8, AGPAT3, ISCA1, PPA1, TUBGCP5, PAM, C17orf58, MT2A, TRAM2, HEXIM1, WDR11, FLNA, SP1, IFRD2, DAB2, NDUFAF8, ITPRIPL1, SH2D3C, BTN2A1, MAPKAPK2, RBM12B, ANKDD1A, LAMTOR5, GLRX3, STARD3NL, CHMP3, ISG20L2, GGPS1, PLXDC2, XPNPEP1, SERPINB9, TMEM222, PDCL, FANCA, GPR132, FMNL3, RAC2, TXNL4A, WDR82, CALHM2, ARMC8, NCOA3, DNMBP, TXLNA, CABIN1, SAP30, CEP350, COX7A2L, GSKIP, TMEM9, SCML4, BCL2A1, PDSS2, DRAM2, RPL36, ZNF264, CCDC124, IFI27L1, CNOT6, CHPT1, JAGN1, TMEM60, STRADB, DCK, SDHA, PLAAT4, ZFYVE21, AGK, RNF139, CCDC167, MORF4L2, CXCR2, C9orf40, RPL4, CCDC18, BECN1, BCL2L1, DMTF1, UBXN6, NDUFA11, RPS15A, COMMD6, CCDC34, WAS, MFAP1, TPGS2, RLIG1, LRRFIP1, FKBP1B, ARHGEF12, ERFE, CD53, TCEANC, RBMS1, TREML1, DENND4A, AK9, ZNF428, DOCK8, RNF181, STRAP, BANP, CHID1, TIMM8A, AKR1C3, VAV3, LRRC8C, MTSS1, GPX1, TSSC4, SERINC5, TGOLN2, E2F3, CCDC91, CHCHD2, ATF7IP, RRP7A, UBE2D3, FAM107B, RBX1, RBIS, XPC, MRPS7, TBPL1, DOLPP1, ARMC7, SEPTIN5, KLC3, MX2, POLB, RBBP5, PIAS1, UTP20, MRPL37, SUV39H1, TLR2, EDEM3, ST6GAL1, NDUFB8, RCSD1, EIF1B, COPRS, MGAT2, AMFR, MIEN1, SORL1, ARID3A, RBFA, PPP6C, GMPR, EIF4EBP1, DCAF7, CARS1, GATAD2A, TBC1D9B, TRIM10, XK, IFI27, EIF2AK1, PIM1, KXD1, TTC17, MIGA1, APBA2, XRCC1, YIPF6, GSTO1, AEN, SLC18B1, INPP5B, GRK5, PYHIN1, STK16, IARS2, RIOK3, PNPLA2, RNASEL, DNAJB2, RSL24D1, SUPT16H, UBASH3B, CIPC, GNA12, TMEM183A, VGLL4, YBX3, LRRK1, TMEM59, MMAB, TMEM267, PTK2, PCF11, RAP2A, FAM117A, HVCN1, BRPF1, HSBP1, PAXX, CLIC4, TBC1D7, NUDT4, CLIC2, IMPA2, DPH2, PYROXD2, CLCN3, RNF216, SLC66A3, KDM4B, TANGO2, MDGA1, NFATC3, YPEL3, ARHGAP26, PPM1A, GRAMD1B, PAN2, MGRN1, FUS, USP11, ZNF430, MRE11, ADD1, PSMB7, HMBS, FKBP8, SIAH2, WDR45, IPCEF1, BMI1, SBK1, ZNF701, CDKL1, DUSP28, RASA2, DDX19A, ALDH16A1, TCERG1, SART1, ATM, ZC3H10, RNF130, OAZ1, MROH1, RPS20, STING1, RB1, MTREX, RPS9, CHFR, EIF1, MYL6, GOLGB1, PYM1, C11orf24, APOL6, BBS7, MRPL49, TBC1D10B, KDM2A, C6orf62, RPL9, TRIM5, SESN3, INO80D, EIF3H, UBR1, MGA, HES6, LARP1B, TRIM14, C11orf96, IQGAP1, LTAP1, SRSF3, PSMF1, CPOX, NAB1, MRPL12, RNF214, NGRN, ABCB8, AP2M1, NHSL2, VCF1, TLCD4, SEM1, CBX5, REST, ADAM28, NDUFAF3, TRIM58, PINK1, CLK4, RGS10, SUPT4H1, HBQ1, AAMDC, PRRC2C, RNF11, TMEM14B, TUG1, MMP24OS, BTF3, ATP11A, BOD1, DECR2, LCP1, USP7, SLCO4C1, STT3B, BBX, TASOR2, USP12, BCL2L13, ABI3, SEMA4D, TAL1, ZNF511, ABHD17A, H2AC25, GNPTAB, TMCC3, ME2, RPL21, RPSA, ABCD1, COX19, DYNLL1, KLHL36, KATNA1, PLD6, ERICH1, CKAP4, ITM2B, SLC48A1, FBXO9, KHSRP, RPL23, EMC9, UAP1, NNMT, DPY30, EHMT1, SREK1IP1, RHOH, PPP4R3A, ZBTB7A, C5orf24, TENT5C, ITGB3, RC3H1, ZNF211, ATF4, ZNF281, PPOX, MXD4, COPG1, ZNF675, NKAPD1, INTS3, ZBTB4, ZDHHC3, PPP1CB, PCTP, CD81, TIMM8B, ZNHIT3, PTCH1, AKAP13, NADK2, ANKRD42, ZDHHC2, ECH1, CCDC71, VPS35L, MARCHF6, CREBL2, BLOC1S2, TAF12, MRPL27, UNC50, TRIM66, RAP1GAP2, STK38L, OSBP2, COX6C, SF1, ACTR10, EEIG1, CDKAL1, SUSD3, SLCO3A1, HIGD1A, ZNF653, RPL6, SNX3, NOTCH1, ANAPC5, DHX40, NSUN3, ENC1, ZBTB44, SCLT1, SNX20, TTC16, PPIB, MED15, HIPK3, EEF1B2, ATP5MK, ESYT1, PPDPF, MAN2A2, SEC23IP, MSI2, PTGDR, LMO2, RPLP1, SH3BP1, SP110, NXT2, PDCD4, CRIPT, ATP5MF, HDGF, FAHD2A, PDS5B, GABARAPL2, TOX, RIN3, CBL, SETX, MCM3, NDUFS6, SPSB3, TTL, LYSMD3, ATP5MG, UBE2H, GADD45G, COX20, DCTN3, TJP2, PVRIG, TSC22D2, SLC38A5, SLFN5, LYAR, PLAA, MXI1, BTN3A2, EPB42, UBL7, ACTN1, TCF3, JAZF1, ATP6V1B2, KEL, CILK1, TK2, ZDHHC8, STX7, RPL22, CNPPD1, RPS25, TSHZ1, STK10, ITPKB, TCEAL3, ZNF84, TRAPPC8, IL2RG, SRRD, TBC1D13, REXO2, BABAM1, ADGRE5, CEP192, RAVER1, CSTF2, NIBAN1, ELF4, H1-3, STAU1, USP4, PET100, RPL14, NFKBIA, ACHE, CIZ1, SIMC1, RPS29, FOXN2, NCK2, UBA52, SNTB2, KCTD10, RHOBTB2, PCNX1, EMSY, BPGM, PTGS1, MGAT5, CALCOCO2, ST13, ZRANB1, TEP1, POLR1D, RPL34, TMEM229B, ALG5, DYRK2, SLC35A4, GATAD2B, TRIM35, MRI1, FLCN, PABIR2, HIVEP3, BBIP1, GRPEL2, TAOK3, COMMD8, NIPAL2, SNAPC3, CHMP2B, GATA3, NDUFB11, PLA2G6, SEC24C, TMED8, PIP4K2A, H4C11, PNP, TMEM158, RETREG2, DUSP22, POLR2J3, ERO1B, COX7B, RAMP3, ELF1, RBM28, PRR5L, RAB2B, CX3CR1, ANKRD17, ECSIT, RPS27A, METTL25B, ASCC2, IK, TAOK2, SLC66A2, LPP, TIPE1, SUDS3, RPL11, EZH1, GNG10, VWCE, FTL, UBB, SDE2, ABTB1, VIRMA, SDHAF2, PLCG2, GAB3, MYNN, ATP5ME, COA6, CNOT10, ACTR2, COPS5, PYGB, AQP1, NAA20, FCRL6, TRIM26, PPP3CB, GDF15, SMARCD3, PIGC, SP100, AKT1S1, FAM89B, MKRN1, SLC8A1, OPTN, PDPK1, MAP4K2, SGK3, EPN1, HECA, KANK2, SLFN13, RAB8A, GALNT3, NCALD, ZNF557, TMEM70, POLR2J, VCPKMT, SLC2A1, UBE2J2, EDRF1, GPN2, CBX3, ATP13A2, DCUN1D1, TAF13, PSMG3, IL21R, C15orf61, HK1, DOCK11, TBC1D8, ITGB3BP, PA2G4, BACH2, MRPL11, EIF3J, PEX1, HBM, KCMF1, MRPL15, EVL, RPS14, MINDY1, UBXN7, ACO2, STIP1, MARCHF8, SLC35D4, OSER1, PPM1M, PARP4, CSKMT, DNAJA2, PIEZO1, PUM1, IFI16, BCORL1, RNF125, NDUFV2, NUDT2, ARHGEF1, CD84, GRAP2, COA7, DPF3, SLC38A1, RPS24, ZC3H4, TBC1D5, RPS13, HMBOX1, FKBP11, STK11, PRR14L, RPS2, SLC35D2, ZBP1, FBRSL1, FEM1A, RUNDC3A, IL18R1, KRT1, MLX, AIDA, RAP1GAP, H1-2, EDC3, EXTL3, AP1M1, ZNF830, RASSF4, NDUFB10, YPEL5, RRBP1, SIDT1, COMMD3, NTAN1, RHOB, SHARPIN, NOL8, ANKH, FEM1B, KAT6A, BMP2K, FOXO4, SLC38A10, RCAN3, ATF6B, BAG5, VAMP7, CREBRF, ZSCAN2, SPIN1, KLHL24, PIGN, PCGF5, KLRG1, VPS35, AKAP7, SMG6, COPS2, PITHD1, GLO1, KICS2, CREB3L2, TBK1, MAMDC4, COX5A, STRADA, OPA3, NDUFA1, WDR7, ST6GALNAC4, COX6B1, ABCC4, PSMA7, CNDP2, RINL, SGPL1, WDFY4, ZKSCAN5, GID8, NEDD9, HBA2, TM7SF2, DSE, CASP2, CLEC1A, MDM2, CCDC85B, ZNHIT6, TRRAP, ZNF440, PLCB1, NDUFA6, EIF1AX, EWSR1, WTAP, R3HDM2, PSMC3, ATP5PO, ELOB, POP7, CCT2, MICB, PARP9, RNF123, DUS3L, CDS2, YPEL4, ZNF808, U2AF2, PTRHD1, GNAS, SLC30A9, DUSP23, CXCL2, TGIF2, NAA10, AK2, PRPF38B, EPHA4, NACA2, CLEC2D, SDC4, PPP3R1, N4BP1, ARRDC3, SLC37A2, RPL35A, OXSM, PBX1, KDM5A, ADA2, INTS15, RGS18, REEP3, HERC3, PEBP1, ITFG2, PTEN, CDKN2C, ATP2B4, VAMP1, NCAPD2, CGRRF1, PITPNM2, GPATCH11, DCAF12, KCNH2, MRFAP1L1, ELL2, OSGEP, AK1, SSNA1, TRIR, USP38, SLA, CDIPT, MUTYH, RANBP10, RPL31, GDPD5, MRPS33, ISCU, TMEM250, WDR1, LRRC75A, SYTL2, AKT2, POC1B, VPS4A, NPRL3, NUP210, NEIL2, UQCR11, DCBLD1, HIBCH, TAF8, TBC1D17, ETNK1, HPS1, FZD5, CCNT2, TSLIG3C, RBM38, PRR5, HEXA, UQCRC2, ZNF738, NFAT5, F13A1, MPV17, ERBB2, CACUL1, COPS9, DMAC2L, RBMX, LY96, ARRDC4, HAGH, SMOX, WBP4, ORAI1, HTRA2, ZER1, RPS7, PIGQ, MED13L, DIAPH1, IRF8, UBE2L3, TBC1D1, ZFAND4, C1orf122, FBXO30, UBE2M, LEMD2, EGFL7, MYO1F, APOBEC3D, LZTFL1, ALG11, ATXN7, RPS5, FBXW7, UROD, GFOD2, ZNF585A, EEF1D, NFU1, ARHGAP1, RASGEF1B, IFT20, ADPGK, TAOK1, RPL7, RAB13, CCDC7, FNBP1, TMEM106A, KLHL20, PHLDA2, GBF1, ACD, RPL24, ARF4, UBE2E3, DRG1, ZC3H6, MAML1, TMA7, CHP1, STX18, SMIM1, CHST15, OPA1, S1PR5, RCAN1, RARS2, TRMT1, DNPH1, TNIK, MYO5A, ZFPL1, EIF5, MAP3K5, PIGBOS1, POLD4, VTA1, CLINT1, SH3BGRL, PTGER2, DEPP1, GCNT2, SLU7, MARF1, FAS, SOD2, BCLAF3, ETFB, PAG1, RPL17, NCOA4, MPG, L3MBTL2, LSM3, CD59, PTOV1, RPS10, DNAJC27, PTPN9, SCAMP4, LARP4B, SIN3A, KMT2A, SLC25A53, SZRD1, RNF4, ALAS2, PRRC1, DDX17, CUL3, PASK, CAPN15, PPT2, NUDT1, FURIN, SAMD9L, CCZ1B, ENTPD5, WDTC1, H2BC5, BOD1L1, PCNP, COPB1, POMGNT2, CD40LG, NLRP1, ETFRF1, MTHFR, PAK2, CAPZB, DRAP1, BACC1, DYRK4, ARFGEF2, CTDSPL, POLR3GL, SNX5, ATXN2, C5orf63, GLT1D1, MRPL22, HMGB1, GID4, BBOF1, DESI1, USP8, PSMD4, TUSC2, PPP1R3E, BCL7B, CD99L2, BCAS3, TSNAX, ATG2B, TIMM17A, RAB18, NDUFA3, MTCH1, UBL5, ORAI2, MRPL51, BLOC1S1, CDAN1, SYT11

Column: 41598_2021_96095_MOESM4_ESM.xlsx-1-5_vs_6-Unnamed_0
Caption: were divided into clusters according to the previous PCA results. Additionally, a Supplementary spreadsheet **3**  Supplementary Information 4
Genes (1527): M6PR, DAPK2, RILP, CARNMT1, LPL, HEXIM1, UBE2D4, TCF20, GATC, FLCN, TTBK2, ACSF3, PYURF, GRAP2, PMP22, RAD23A, CENPE, RHOH, MARCHF2, MZT1, PIM1, ZNF628, TCF3, CHMP5, FLAD1, GAB1, THOC7, RAB8A, AP4B1, TECPR2, ARHGAP25, ACAA2, DNAJC2, SLCO3A1, NPL, TBL1XR1, IPO5, PRKAR1A, ELL2, CMBL, PRADC1, COX20, RRP15, ZNF444, HS1BP3, FEM1A, ALCAM, EMILIN2, DDX60, IKBKB, BTK, ACTN1, HMBS, ALKBH5, HBB, KEAP1, CCNJL, CLIC2, PRKAR1B, MFN2, LENG1, EID1, LFNG, PPP1CB, MPC2, MRPL15, ZNF710, METTL25, STRN3, ATXN1, KCMF1, STOM, COA8, CIAO2A, CHPT1, PM20D2, NUP88, JAZF1, RASSF2, ELOB, KEL, MAP3K14, NAA16, FRA10AC1, TSPAN33, MRPL27, AGPAT3, TLR2, KLRG1, VPS13C, ARHGAP27, CPLANE1, ECH1, MRPS21, LTAP1, FLACC1, MICA, PRELID3B, KLHL18, HDLBP, PSKH1, RSU1, GPX1, STK17A, FXYD6, CDKN2C, FBXO9, SELENBP1, NAPG, EIF4A2, KLF3, PHYKPL, LYL1, MARCHF8, ZNF689, DCAF6, WDR59, PPM1A, PTS, EIF1B, FHL2, NUDT2, N4BP2L2, IL17RA, TIPRL, RPL7, DOCK6, NR2C2, GNAI2, TMCC2, TRIM66, C1orf122, PSD4, PTK2, COXFA4, CABIN1, ST7L, TTC1, RAP2A, ANAPC16, ABTB1, MCMBP, RNF11, WBP4, MYOM2, SNX3, SPATA13, ANAPC7, PCMTD2, NMRK1, HEBP1, TBCEL, SLC38A5, ITGB3BP, OSTM1, SKP1, PSMC3, NFU1, SSBP3, SRSF3, DNPH1, IL6ST, FDFT1, DOCK11, FOXO3, KMT5B, ARPC1B, SPG11, SPTB, BLOC1S1, RWDD1, CAMK1D, SLFN12L, CARF, UBE2F, KATNA1, DBT, RPS6KC1, MIMS2, ITGAM, RPS3A, SLC38A10, KANSL1L, ATXN7, UBE2M, CNPPD1, NBEAL1, HCCS, ARL16, JTB, BBOF1, PPM1M, TAF12, RAB13, RPS7, EPB41, ACKR1, FBRSL1, FBXL4, ABHD13, SIMC1, APOBEC3D, PPP3R1, POLR2M, MTURN, GSKIP, IFI27, SLC4A1, DENND4A, ZNF589, RNF139, C9orf40, TRIP10, NXN, ATP5F1B, SLC39A7, MAP4K5, RITA1, TCEAL4, UBE2B, PDCL, RPL31, RPS10, ARL4A, SLC2A1, MKKS, HSP90AB1, FKBP3, GSPT1, UROD, TGOLN2, MOB3B, GDE1, DPH3, GYPB, PXMP4, ATP6V1H, CCT4, SWT1, CHP1, RPS2, TAB2, COXFA4L3, RPL12, ITFG2, ZBTB40, HSD17B10, AKAP17A, TNRC6A, TBC1D22B, ATP5PD, GGPS1, PTRH2, ZBTB44, LPXN, ZSCAN5A, ATOSB, BECN1, TOGARAM1, NPRL3, BMP2K, DCTPP1, DIAPH1, SART1, NOMO1, VRK1, RSAD2, CISD2, PPOX, TNS1, SELENOK, HBD, TRIP11, SLC25A39, PNP, EI24, GLRX3, ABHD4, ARHGAP30, IFIT1B, MTHFD2L, RSL1D1, NCOA4, CEP68, LMNA, MSRB2, SPG21, BPGM, CTCF, ARL6IP4, PTP4A2, KIF20B, CAMKK1, SDC4, ANK1, NDUFB10, RPLP1, STXBP5, STING1, FUS, HBM, TMEM230, TRAP1, TMEM14A, UBASH3B, FBXO31, SNTA1, BBS7, PRR5L, PHKG1, TMEM183A, MAP4K2, TLN2, GOLPH3L, TMEM63A, WRN, EEF1A1, DYNLL2, OLA1, LGALS3, DORIP1, GAS6, HSH2D, FAHD2A, SSPN, ACO2, MAN2A2, MYO1C, COX5A, CIZ1, SERF2, NAA20, SORL1, RPS17, SMIM1, RRAS, OPTN, CHD3, SETBP1, RPL22, LRFN1, RNF167, RAN, SLC25A37, PABIR2, BRIX1, GAMT, DESI1, GUK1, ISCU, RPS29, ADIRF, AGAP2, EXOSC8, CDC16, DOCK10, RBBP8, IFT20, CMTM7, EHMT2, ACP1, RPL27, DDR1, NCK2, MAN1A2, ZBP1, KCTD20, SRP19, TMEM126A, LRP10, C15orf61, LRRFIP2, SCOC, TRMT1L, SNIP1, CDS2, DUSP28, COPS5, BRAF, FUNDC2, RASGEF1B, SLC22A4, VPS4A, S100A13, CACUL1, TBC1D17, AURKA, STK4, PINK1, NACA2, MED25, ELAC2, SURF6, SERPINB9, ZFPL1, TXNDC16, EIF3M, NNMT, SLC25A3, MOSMO, IMMP1L, NEK1, TOMM7, CPEB3, ZHX1, CYB5R3, NFIA, LYRM9, PCF11, ZDHHC3, NEDD4L, KTN1, SSNA1, CNOT6, SEPTIN6, EPC2, EDC3, GABARAPL2, RSL24D1, EGFL7, FBXO48, SUGT1, PIK3R3, KLF10, CKS1B, SLC25A46, EIF4E, RSKR, CZIB, RPS15A, FZD5, STK36, RUNX3, RAVER1, SPHK2, TLCD4, COX17, RPP25L, IQGAP1, MYO1F, TFDP1, SLC35B1, FECH, ZSWIM1, MAFK, GKAP1, SMOX, TIMM21, FAM78A, ANKRD26, IGF1, DISC1, PRAM1, HPS1, IGF2BP2, FAM204A, DYNC1H1, IAH1, MRPL20, RAB18, CD59, GMPS, SPATA20, C5orf15, CASP2, GMPR, STX18, EIF3J, UQCR11, RNASEH2C, ZBED11, RPS6, VTA1, KANSL2, PPT2, CNDP2, SCN1B, STK10, SOD1, YBX3, EMC6, GFI1B, TAL1, GTF2A1, FAM174B, MT2A, GPATCH4, MON1A, RCSD1, MON1B, PCLAF, PPM1B, TGM2, JAKMIP1, WWC2, NATD1, FAM89B, SEMA4A, EIF3B, AKAP19, NBPF19, USP33, GTPBP6, TPP1, ECD, B4GALT2, RIOK1, MYNN, TAOK3, TUBG2, CARM1, DDX56, RPL9, MARCHF6, BLTP3A, DEXI, FCRL3, CNTLN, SAP25, MRPL37, WDR13, ARF4, RLIG1, COA3, WDR1, USP12, LARP1B, XPO7, RAB12, BLTP2, TBC1D25, NDUFS6, BTN2A1, RUNDC1, ANAPC5, ATL2, C11orf58, SIK2, COX19, RNF216, FKTN, RIOK2, KLHL7, MRPL21, DCAF10, TRAK2, JAK3, PAIP2, GID8, HDGF, PPA1, ZNF302, TSPAN17, RASGRP3, GLRX, TMEM268, MYOM1, UBXN4, GNAS, ABCB8, ABCB10, PHKA2, ZEB2, TMEM70, FAM120AOS, CSNK1G3, CNOT10, TMEM59, PCBP2, MAN1A1, C12orf57, SMIM5, SYF2, PIGC, CAPN10, CROT, RARS1, RETREG2, NDUFAF3, RAB37, KARS1, RPL4, FOXO4, PKD1, HAGH, C2orf69, NET1, COX7C, EIF1, NOC2L, FBXW7, TOB2, TAF7, QPRT, PSMD1, ACACB, RBM7, OXSM, AMOTL1, TUBGCP4, ERFE, CSPP1, SLC15A4, TRIM52, CEP162, ACSL6, ATP2B4, CCDC18, RDH14, NDUFB6, MIER3, PRPF4, KPNA4, UBB, U2AF2, GEMIN8, HAUS8, SLC75A1, B3GALT4, GGCT, RPL32, LYRM2, CCNDBP1, NSA2, IBA57, FBXL3, EEIG1, XPOT, ZNF44, AKR7A2, SCAF8, GPD1L, GNPTAB, PDK2, LLGL2, SLC48A1, MITF, CAMTA1, CREG1, COX11, CDC42EP4, MRPL30, PLEK2, RDH11, CD244, DNAJA2, YOD1, STK25, PPIA, SMARCAL1, SRP54, RBM4B, PFDN5, POLR2J, PLPP3, PLCL2, POMGNT2, NFIX, FAU, ETFRF1, TRAF5, CCDC66, ZNF557, ASH2L, BTF3, MCUR1, LY75, SLF2, INSR, SEC62, RNF157, BCORL1, LRRCC1, EVI5, CRYBG1, RPL29, MORF4L1, MRPL54, NDUFV3, TMEM14C, BRK1, MPP1, C11orf71, PLCXD1, LRRFIP1, ANP32B, SH3GLB2, SP110, PRKCB, RCOR3, MYL6B, ISCA1, ITSN1, PKIG, NDFIP1, CTNNAL1, USP14, ZNF430, PRMT2, PPP4R2, POLR1D, TZMP1, C5orf63, NDUFB2, BANP, CPEB4, UTRN, ETFA, HMGB3, RB1, KLHL27, ATP5MK, GLRX5, SNRNP25, VPS37B, EDRF1, SP140L, LARP4, ABHD11, COX6C, ERMAP, TRIM38, ADGRE5, STIM2, PACS1, FBXL12, TMEM14B, DHDDS, ATP5PF, ZNF701, UBN2, DEPP1, CLIC4, METTL25B, UROS, DIP2C, RPL18A, USP6NL, TMCO4, EP400, TMBIM1, TRIM10, C19orf53, STARD3NL, ARL14EP, NT5C2, ELOVL6, HBA2, PCNX1, CSNK2A1, RPL13A, UBXN11, TAX1BP3, MRPL52, TPT1, CTU1, DHCR24, ENO3, JARID2, MTCH1, UBE2K, CCDC159, GNB5, KLHDC2, TRAPPC4, ZRANB1, POLD2, CNOT9, COA1, UBXN2A, ADCY9, HBA1, MARCHF1, PDS5A, PYM1, HECTD3, RPL35A, MBD5, NDUFB5, RBP7, ATP5F1C, CEP43, DYNLL1, SH3BGRL, ADD2, ATG101, PSMA7, AKR1C3, BTBD6, PRKCSH, SDHB, BPNT1, SLC5A6, FAM228B, TRRAP, E2F3, ARL6IP1, KRT1, MGAT5, RAB6B, SNX8, GADD45A, SNCA, ENOSF1, MICAL2, COX6A1, MAP2K4, RBM18, NUBPL, ASB8, TCAF2, RAB2B, MAP3K10, NT5M, GALNT3, TULP3, MAPK1IP1L, ANAPC13, MOAP1, RNF125, KDM5A, NEK7, IPO13, GLG1, SLC29A1, REPIN1, DDX17, PCNT, PDCD10, PBX4, SLC25A53, TMEM248, MX2, RPS13, XYLT1, NDUFA11, CARHSP1, CNOT12, BOLA3, PTP4A3, SNRPD2, E2F4, FASTKD2, PSPN, MALT1, CCDC15, UBFD1, APOL6, H2BC4, ABCC5, DRAP1, FAXDC2, SRSF8, RNF103, TRMT112, NUP107, PLD6, SLC39A13, SNX4, PIP4K2A, SDE2, ZBTB16, H2AC25, CLUH, MOB1B, UBL7, IFT52, NDFIP2, JAGN1, PSMB7, SIAH2, PDZD11, YPEL4, ACRBP, COPZ1, BACE2, NDUFAF6, MST1, NEMF, KIF5B, TAX1BP1, EMC4, EIF3H, EMCN, MXI1, VAPB, PTPN1, COPS2, MXD4, PIAS4, SLC14A1, CRIPT, RPS16, FGD3, DCUN1D1, PTRHD1, INPP5B, CCNI, ATXN2L, NUP210, SEC16A, FAM117A, BOP1, CAVIN1, STRADB, DCK, UQCRB, CLCN3, MAF1, ANKRD9, SEMA4C, BIN3, EAPP, TRIOBP, DGAT2, PAK1IP1, SMCHD1, VSIG10, MRPS16, TIMMDC1, PLAGL1, ORC4, PARK7, OAS2, ISG20L2, ZFHX3, AHSP, EIF1AX, ELF4, TRNT1, ARID3A, THAP12, MIOS, PCTP, FBLN5, CRAT, EIF5A2, MALSU1, PLEKHA3, TUBB4B, PDAP1, RIN3, MED15, ZNF611, TSPAN14, AHI1, MACO1, SDSL, BCL2L13, RPL14, ADAR, RBX1, FKBP1B, MYL4, GOLGA7, FARSB, KAT2B, KIFAP3, KIAA0513, EMC3, SESN3, ZC3H18, AKAP7, RASD1, COQ8A, DDX19A, MICU2, COPS3, MGST3, YPEL3, SOCS5, MRPL14, ESD, OSGEP, MRPS15, UPF1, CCDC88C, TMA7, SCLT1, DMAC2L, CUL4A, CCDC7, CD99L2, ERO1B, NACA, TSR1, LILRB3, EEF2K, TSPYL1, HIVEP2, TYW5, NOTCH1, STX2, PI4K2B, ELOF1, TSFM, ARHGAP26, ORAI3, HTRA2, RRAGA, TMEM229B, DCAF12, DCUN1D4, CSE1L, CMAS, UQCRQ, ZNF511, CDK9, PPDPF, MSTO1, UBE2E3, DPF2, BRD10, CHIC2, TBC1D1, HBG2, C9orf78, COQ4, KIF13B, GPR162, PRR14L, GGA3, PRR14, PALS2, RGS10, PRPSAP1, RAB3IL1, INPP5F, VAMP1, GLT1D1, SQSTM1, IL21R, LSM1, MRPS7, GNAZ, CA1, ITM2B, PNRC2, PRKAR2A, ADIPOR1, MRI1, OSER1, PATL2, MMP24OS, TSPAN5, DYRK4, BCL2L1, LZTFL1, KLHL12, OBSCN, MAP3K5, LNX2, TRAPPC11, ATP11A, SLAMF7, UBN1, DEK, PPP6C, HAVCR2, BSG, TAF1D, PSMD11, CETN3, RMND5A, ZC3H6, PSTPIP1, NINJ2, CASP7, PLAG1, TAB3, IL2RG, C1S, MRM3, CCDC82, DCAF11, PINX1, HMGN5, NSUN4, NHSL2, FAM107A, CHMP2B, ATP2A2, USP1, RPL21, MAP2K3, PTPN18, NAA30, FIS1, TTI1, PSEN2, MCM3, FTL, POFUT4, MIEN1, TSLIG1, PDE6D, HECTD1, WBP2, RFC4, MRPL47, ICE2, RUNDC3A, GAB3, FAF1, BTN3A2, INO80, TJP2, DCTN4, METTL22, CHFR, SAP30L, GPX3, RPS15, CCDC43, SRRD, RALGPS1, APEX1, SELENOM, NUDT4, BLOC1S3, SVIP, PSMF1, ITGB1BP1, GIT2, BIRC2, LARP1, TIAL1, CSDE1, EVL, DTX3L, CPNE5, CDIPT, COX6B1, TADA2A, KANK2, FBXO30, MT1X, THAP11, MKRN1, FAHD1, UXT, DRG1, LDB2, FGGY, TSPAN31, COX7A2, SCAMP4, C11orf96, UNC13D, EIF2S1, NDUFA1, SUPT16H, RTCB, ZNF83, KRR1, USP38, EVI2A, C18orf21, PCMTD1, MRPL40, SASH1, TRMT5, TRAPPC2L, YIF1A, ADD1, ORMDL3, XK, CASP8AP2, NDUFA2, ARMC8, ATP8B2, TCEANC, NUTF2, RPL24, YBX1, NASP, RFK, RPL6, SNAPIN, CHID1, DNAJB9, SMUG1, ZFAND5, WDR26, PDIA3, PFDN4, H2AC20, ARHGAP11A, TNPO3, TBPL1, EIF2AK1, CDK5RAP1, RIOK3, CENPK, RNF123, ABCA2, SNX2, AMFR, CMSS1, TMEM39B, MPIG6B, NENF, CASZ1, RRP7A, CMIP, LY96, MSI2, PBX1, CLEC2D, OST4, RPS5, PARP14, LARP4B, TRIP12, YIPF6, GPLD1, CTSF, PLA2G12A, ATF6B, OPA1, SH3KBP1, RPL23, MAT2B, PDE5A, UBE2N, BAIAP3, ABI3, DDX50, PDPK1, UBA52, BNIP3L, POLR2K, POU2F2, SLC6A9, SLA, TUBG1, PTCD1, BCL9L, HECTD4, FBXO7, EVI5L, LYRM7, TMEM222, PIK3CA, ZER1, UQCRC2, LEMD2, CYFIP2, FBXO44, HMGB1, RPS11, CMC1, FAM20B, RHBDD1, BAG1, REXO2, GPR146, ABCC4, EMC9, PMVK, CCT2, RBMS3, KICS2, TXNL1, LIMS2, IMPA2, RANBP10, TMEM141, NOP16, DHX29, CHCHD3, KCNH2, BMP1, AGER, SMDT1, DDI2, FBXO4, COX7A2L, DPF3, NSUN3, TNNC2, ARID1A, GCLC, NAPA, ALAD, CTDNEP1, PHB1, ACAT1, PIGV, TANGO2, ING2, CA5B, COPS4, ZNF516, CAPRIN2, EIF2D, FRMD4A, CEP57L1, SMIM20, CDKL1, TERF2IP, TRIM58, GPSM3, ASCC2, INPP5K, MACF1, PARP4, TIMM50, ARHGEF12, RBBP6, SLF1, DCTN6, BABAM1, USP48, HIKESHI, ODC1, PPP6R3, PHF19, TRMT10C, DCTN3, SLC38A6, VCF1, RPL37, COMMD3, FCHO2, CUL1, AP2M1, SPECC1, GCNT2, NAP1L4, TUBB1, TBC1D23, MLXIP, UBE2H, GHITM, H1-2, RPS27, DUS1L, CRYZL1, NUAK1, NKAPD1, AK9, FLNA, CHMP1B, HES1, TMOD1, NTAN1, AIDA, MARK3, MRFAP1, CYB561A3, STRADA, UBQLN1, CD2AP, PA2G4, SUPT7L, IFI27L1, SMC4, LINS1, SELPLG, STK38, PROSER1, NECAB3, ACTA2, MBNL3, ENDOD1, TMEM9B, TMEM158, C1QBP, TRUB1, PPARGC1B, RCL1, ZDHHC2, PRDX5, ZKSCAN5, NLRP1, EIF5, CGRRF1, ERCC3, STX7, HES6, FAM50B, TCP11L2, POC1B, CUL5, TAF13, FGFR1OP2, CCND3, CALCOCO2, ARRDC4, BCL2L11, METTL15, AQP1, CREBL2, PTTG1, ATP5MF, UBE2D2, TLR6, HDGFL3, PCED1B, FAS, PRDX2, GTF3A, MYH9, SPIRE1, RPL35, EPB42, MAP3K3, RB1CC1, ALDH5A1, VPS50, GBF1, WNK1, ZNF600, PRKAB2, PITPNM2, TXNRD2, RIPOR3, TRIR, DOCK8, PPP3CB, ENTPD5, TPGS2, ATP1A1, MCM4, MTMR2, ST7, KBTBD3, TRAPPC3, ZMPSTE24, CELF2, STRAP, RAP1GAP, RAB11B, STMP1, MOSPD1, NUP85, DCP1B, DRC4, EBF1, HSD17B8, ELP4, TXNL4A, PAG1, LAX1, STT3A, STAU1, EXTL3, TIMM23, WDFY2, WARS2, RPL41, WDR45, RPL11, ST13, GPX4, DCAF8, MARCHF3, UBL5, MIB2, PCGF5, MIF4GD, CEP20, RPL30, PCIF1, CDCA4, ACYP1, RBMX2, CMPK2, CAMLG, FAM133B, VTI1B, SLC1A5, SEL1L3, TCEA1, TWF1, CCDC91, CRTAP, SOX6, ARHGAP45, OAT, MCRIP2, TRAM2, NUP43, CHCHD6, TRIM7, EPN1, PRDX6, CYBRD1, NRGN, TENT5C, ATP5F1E, USP7, PNO1, CCNG1, RNF14, DCUN1D5, ZNF224, DDB1, SHOC2, TSLIG3C, CCDC86, ZSWIM9, MGST2, BROX, C6orf62, CHMP3, SPN, DERA, SLC18B1, KDM2A, COX7B, SCAMP2, MGRN1, NMD3, MYL6, ALAS2, FEM1B, ABHD2, RPIA, CLSTN3, SUCO, ZMAT2, DRC8, RPL38, CCNB1IP1, SRP9
